Paper: PMC8124292
Source: Rummagene, which extracts columns of genes from supplementary tables. Genes are given as human symbols even where the study used another organism, and not in the table's order.

Column: ijerph-18-04873.nxml--DRM-1; ijerph-18-04873.nxml--TRM; ijerph-18-04873.nxml--Identifier
Caption: the prominence and net-causation values obtained from DEMATEL analysis with the results summarized in **Table 4**  Results analysis of the reshoring decisionsDispatchedC1C2C3C4C5C6C7C8C9C10C11C12C13
Genes (9): C12orf57, C2, C3, C4A, C5, C6, C7, C9, SUPT20H
